Paper: PMC8085378
Source: Rummagene, which extracts columns of genes from supplementary tables. Genes are given as human symbols even where the study used another organism, and not in the table's order.

Column: sj-txt-8-cll-10.1177_0963689721989606.txt--from
Caption: Supplemental Material, sj-txt-8-cll-10.1177_0963689721989606 - Clonal Architectures Predict Clinical Outcome in Gastric Adenocarcinoma Based on Genomic Variation, Tumor Evolution, and Heterogeneity  Click here for additional data file
Genes (51): ABCA12 ABCA13 ADGRV1 APOB CDH1 CMYA5 CNTNAP5 CSMD1 CSMD3 CTNND2 CUBN DCLK1 DNAH17 DNAH3 DNAH5 DNAH9 EPB41L3 FAM135B FAT2 FAT4 FLG GLI3 HMCN1 LAMA1 LRP1B LRRK2 MAP2 MUC16 NALCN NBEA OBSCN PCDH15 PCDH17 PCLO PIK3CA RYR2 SACS SCN10A SLITRK5 SPTA1 SYNE1 TENM4 TG TP53 TRPA1 TRPS1 TTN USH2A XIRP2 ZNF208 ZNF536

Column: sj-txt-8-cll-10.1177_0963689721989606.txt--to
Genes (32): ADGRB3 COL11A1 COL12A1 COL6A3 CSMD1 CSMD3 DNAH11 DNAH5 ERBB4 FAT3 FAT4 FLG HMCN1 LRP1B LRRK2 MAP2 MUC16 NAV3 NEB PCDH10 PIK3CA PREX2 RIMS1 RP1 SCN10A SLITRK5 SPTA1 SYNE1 TMEM132D TTN ZFHX4 ZNF208

Column: sj-txt-10-cll-10.1177_0963689721989606.txt--id
Caption: Supplemental Material, sj-txt-10-cll-10.1177_0963689721989606 - Clonal Architectures Predict Clinical Outcome in Gastric Adenocarcinoma Based on Genomic Variation, Tumor Evolution, and Heterogeneity  Click here for additional data file
Genes (97): ABCA12 ABCA13 ABCC9 ADGRB3 ADGRV1 AHNAK2 APC APOB ARID1A CDH1 CDH23 CMYA5 CNTNAP5 COL11A1 COL12A1 COL6A3 CSMD1 CSMD3 CTNNB1 CUBN DCC DCHS2 DCLK1 DNAH11 DNAH17 DNAH3 DNAH5 DNAH7 DNAH9 DOCK2 DSEL DST DYNC2H1 EPB41L3 ERBB4 FAM135B FAT2 FAT3 FAT4 FLG FLG2 FMN2 GLI3 GRM5 HMCN1 KIF2B LAMA1 LRP1B LRP2 LRRK2 MAP2 MUC16 NALCN NAV3 NBEA NCKAP5 NEB NRXN1 OBSCN PCDH10 PCDH15 PCDH17 PCLO PEG3 PIK3CA PKHD1 PLXNA4 PREX2 PXDN RELN RIMS1 RIMS2 RP1 RYR1 RYR2 SACS SCN10A SDK1 SLITRK5 SMAD4 SPTA1 SYNE1 TAF1L TENM4 TG THSD7B TLR4 TMEM132D TP53 TRPS1 TTN USH2A UTRN XIRP2 ZFHX4 ZNF208 ZNF536

Column: sj-txt-9-cll-10.1177_0963689721989606.txt--from
Caption: Supplemental Material, sj-txt-9-cll-10.1177_0963689721989606 - Clonal Architectures Predict Clinical Outcome in Gastric Adenocarcinoma Based on Genomic Variation, Tumor Evolution, and Heterogeneity  Click here for additional data file
Genes (38): CYC1 EIF1 EXOSC4 FARP2 FKBP10 GAST GOLGA6L2 GPAA1 GRB7 GRINA HAP1 HGH1 HRAS JUP KRT14 KRT16 LMNTD2 LRRC56 MAF1 MIEN1 MYC NEUROD2 OPLAH P3H4 PGAP3 PNMT PPP1R1B RASSF7 RBL1 RNH1 SHARPIN SPATC1 STARD3 STK25 TCAP TMEM121 URI1 WDR97

Column: sj-txt-9-cll-10.1177_0963689721989606.txt--to
Genes (21): C19orf12 CCNE1 EIF1 ERBB2 ETFRF1 FKBP10 GAST GRB7 HAP1 JUP KRAS KRT16 MIEN1 NEUROD2 P3H4 PGAP3 PNMT PPP1R1B STARD3 TCAP URI1

Column: sj-txt-6-cll-10.1177_0963689721989606.txt--Hugo_Symbol; sj-txt-7-cll-10.1177_0963689721989606.txt--Hugo_Symbol
Caption: Supplemental Material, sj-txt-6-cll-10.1177_0963689721989606 - Clonal Architectures Predict Clinical Outcome in Gastric Adenocarcinoma Based on Genomic Variation, Tumor Evolution, and Heterogeneity  Click here for additional data file
Genes (146): A1BG ABCA12 ABCA13 ABCC9 ADGRB3 ADGRV1 AHNAK2 APC APOB ARID1A C19orf12 CCNE1 CDH1 CDH23 CMYA5 CNTNAP5 COL11A1 COL12A1 COL6A3 CSMD1 CSMD3 CTNNB1 CTNND2 CUBN CYC1 DCC DCHS2 DCLK1 DNAH11 DNAH17 DNAH3 DNAH5 DNAH7 DNAH9 DOCK2 DSEL DST DYNC2H1 EIF1 EPB41L3 ERBB2 ERBB4 ETFRF1 EXOSC4 FAM135B FARP2 FAT2 FAT3 FAT4 FKBP10 FLG FLG2 FMN2 GAST GLI3 GOLGA6L2 GPAA1 GRB7 GRINA GRM5 HAP1 HGH1 HMCN1 HRAS JUP KIF2B KRAS KRT14 KRT16 LAMA1 LMNTD2 LRP1B LRP2 LRRC56 LRRK2 MAF1 MAP2 MIEN1 MUC16 MUC17 MYC NALCN NAV3 NBEA NCKAP5 NEB NEUROD2 NRXN1 OBSCN OPLAH P3H4 PCDH10 PCDH15 PCDH17 PCLO PEG3 PGAP3 PIK3CA PKHD1 PLXNA4 PNMT PPP1R1B PREX2 PTPRT PXDN RASSF7 RBL1 RELN RIMS1 RIMS2 RNH1 RP1 RYR1 RYR2 SACS SCN10A SDK1 SHARPIN SLITRK5 SMAD4 SPATC1 SPTA1 STARD3 STK25 SYNE1 TAF1L TCAP TENM4 TG THSD7B TLR4 TMEM121 TMEM132D TP53 TRPA1 TRPS1 TTN URI1 USH2A UTRN WDR97 XIRP2 ZFHX4 ZNF208 ZNF497 ZNF536

Column: sj-txt-2-cll-10.1177_0963689721989606.txt--id
Caption: Supplemental Material, sj-txt-2-cll-10.1177_0963689721989606 - Clonal Architectures Predict Clinical Outcome in Gastric Adenocarcinoma Based on Genomic Variation, Tumor Evolution, and Heterogeneity  Click here for additional data file
Genes (27): A1BG C19orf12 CCNE1 EIF1 ERBB2 ETFRF1 FKBP10 GAST GRB7 GRINA HAP1 JUP KRAS KRT14 KRT16 MIEN1 MYC NEUROD2 P3H4 PGAP3 PNMT PPP1R1B SPATC1 STARD3 TCAP URI1 ZNF497
